Paper: PMC10820275
Source: Rummagene, which extracts columns of genes from supplementary tables. Genes are given as human symbols even where the study used another organism, and not in the table's order.

Column: jpm-14-00126.nxml-Table_1-Genes
Genes (8): ANGPT2 ITGB2 ITGB7 IL1B PDGFRA VEGFA PRKCB ANGPT1
